Source: Rummagene, which extracts columns of genes from supplementary tables. Genes are given as human symbols even where the study used another organism, and not in the table's order.

Genes (21): APP AZU1 CRELD1 CTSG DEFA1 DEFA4 DTX3L EGF ELANE IFIT1 IFIT2 IFIT3 MX1 MX2 NID1 OAS2 OASL PARP9 PGLYRP1 PML TRIM22
Column: mmc4.xlsx-Table_S2-Unnamed_1
Caption: and E were enriched in functions related to antimicrobial and antibacterial defense (Figure 2B; **Table S5**)  Table S5. Functional enrichment analysis of proteomic data, related to Figure 2Enrichment of functional pathways in clusters of cellular proteins upregulated during COVID. Database for Annotation, Visualization and Integrated Discovery (DAVID) enrichment terms and corresponding Benjamini-Hochberg-corrected p values are shown for each cluster in Fig. 2B

Genes (506): A2M ABCB1 ABCC1 ACTB ACTC1 ACTN1 ACTN3 ADAM10 ADAM17 ADGRE5 ADGRG1 AFM AFP AHNAK ALCAM ALDOA ALOX5 ANO6 ANPEP ANTXR2 ANXA1 ANXA11 ANXA2 ANXA6 AOC3 APMAP APOA1 APOB APOC3 APOE APOH APP ARF3 ARL6IP4 ATP1A1 ATP1B1 ATP1B3 ATP2B4 ATP5F1A ATP5F1B AZU1 B4GALT1 BPI BPTF BRD9 BSG BST1 BST2 BTN3A1 BTN3A3 C16orf54 C1orf162 C3 C4A C4B C4BPA C5AR1 CACNA2D2 CALM2 CALR CANX CAP1 CAPZB CAT CD101 CD14 CD151 CD177 CD180 CD19 CD2 CD22 CD226 CD244 CD247 CD27 CD28 CD300A CD33 CD36 CD37 CD38 CD3D CD3G CD4 CD40 CD44 CD46 CD47 CD48 CD5 CD53 CD55 CD58 CD59 CD6 CD63 CD7 CD74 CD79A CD79B CD82 CD84 CD86 CD8A CD8B2 CD93 CDC42 CDC50A CDK13 CDSN CEACAM1 CEACAM6 CEACAM8 CEMIP2 CES1 CFL1 CFP CLEC12A CLEC1B CLEC5A CLIC1 CLU COL6A1 CORO1A COX5A CR1 CR2 CSF2RA CTBP2 CTSG CXCR2 CXCR4 CYBB DDOST DES DNASE1L1 DPP4 ECE1 ECH1 EEF1A2 EEF1G EEF2 EIF6 ELANE EMB EMILIN1 EMP3 ENG ENO1 ENO3 ENPP4 ENTPD1 EPB41 EPPK1 ERAP1 ERAP2 ERO1A ERP44 ESAM EVI2A EVI2B F10 F11R F2 F5 FABP5 FAS FCAR FCER1A FCER1G FCGR1A FCGR2A FCGR2B FCGR3A FCGR3B FCGRT FCN1 FEN1 FERMT3 FGA FGB FGG FLNA FLNC FN1 FPR1 FPR2 GANAB GAPDH GAPDHS GC GGT1 GLG1 GLIPR2 GLUD1 GMFG GNA13 GNAI2 GP1BA GP1BB GP5 GP6 GP9 GPR183 GSN GSTP1 H1-2 H1-3 H1-5 H2BC15 H3-3B H4C1 HADHA HM13 HNRNPAB HNRNPDL HNRNPL HNRNPU HP HPSE HSP90AA1 HSP90AB1 HSP90B1 HSPA1B HSPA5 HSPA8 HSPA9 HSPB1 HYOU1 ICAM1 ICAM2 ICAM3 IDE IGF2R IGSF8 IL1RAP ITGA2 ITGA2B ITGA4 ITGA5 ITGA6 ITGAL ITGAM ITGAV ITGAX ITGB1 ITGB2 ITGB3 ITGB5 ITGB7 ITIH2 ITIH3 ITIH4 JAM3 KIF4A KLRG1 KNG1 KPLCE KRT10 LAIR1 LAMP1 LAMP2 LASP1 LBP LCK LCN2 LCP1 LDHA LGALS1 LILRA5 LILRB1 LILRB2 LILRB3 LMAN2 LMNA LNPEP LRP1 LRRC25 LRTM3 LTB4R LTBP1 LTF LUC7L2 LY75 LY9 LYN LYZ M6PR MAN2A2 MCCC1 MCEMP1 MEGF9 MGAM MGAT1 MMP9 MMRN1 MNDA MOGS MPIG6B MPO MRE11 MS4A1 MSN MYH11 MYH14 MYH9 MYL12A MYL6 MYO1G NCAM1 NCSTN NHERF1 NID1 NLRC5 NOMO1 NOP56 NPC1 NPTN NT5E NUCB1 NUCB2 NUP210 OLFM4 ORAI1 ORM1 P2RX1 P4HB PARVB PCBP1 PCCA PCCB PCYOX1 PDIA3 PEAR1 PECAM1 PFN1 PGK1 PGLYRP2 PI16 PILRA PKM PLAUR PLEC PLEK PLP2 PLS3 PLXNB2 PLXNC1 PON1 POTEE PPBP PPIA PPIB PRDX1 PRDX2 PRDX3 PRF1 PRG4 PRKCSH PRNP PRPF40A PRTN3 PSME1 PTGS1 PTPN6 PTPRA PTPRC PTPRCAP PTPRJ PTTG1IP PZP RAB12 RAB1A RAB8B RAC1 RAC2 RAP1A RBM39 RDX RFX5 RGS19 RHOG RICTOR RIPOR2 RNASE2 RNF149 RPL11 RPLP2 RPN1 RPS27A RPS4X RRBP1 S100A10 S100A4 SAR1A SCP2 SCYL1 SDHA SELL SELP SELPLG SEPTIN8 SERINC3 SERPINA1 SERPINA2 SERPINA7 SERPINC1 SERPIND1 SERPINF1 SFN SIGIRR SIGLEC14 SIGLEC5 SIGLEC7 SIGLEC9 SIRPA SIRPB1 SIRPG SIT1 SLAMF1 SLAMF6 SLC12A6 SLC17A5 SLC1A4 SLC1A5 SLC25A3 SLC2A3 SLC30A1 SLC3A2 SLC44A1 SLC44A2 SLC4A2 SORL1 SORT1 SPARC SPCS3 SPN SRRM1 SRSF11 SRSF3 SSR1 STIM1 STK10 STOM STT3A STT3B SUMO3 SUN2 SUSD1 SYPL1 TAGLN2 TAP1 TAPBP TEX15 TF TFRC TGFB1 TGOLN2 THBS1 TIMP1 TLN1 TLN2 TLR2 TM9SF3 TMED9 TMEM109 TMEM154 TMEM63A TMOD2 TMX1 TMX4 TNFRSF10C TNFRSF13C TNFRSF14 TOR1AIP1 TPI1 TPM1 TPM3 TPST2 TRA TRA2B TRB TREML1 TREML2 TRPV2 TSPAN14 TSPAN9 TUBA1C TUBB1 TUBB6 TXN TXNDC5 UGGT1 VCL VDAC2 VDAC3 VIM VNN1 VNN2 VSIR VTN VWF YES1 YWHAE YWHAZ
Column: mmc5.xlsx-E_-_PMP2_All_Data-Gene_Symbol; mmc5.xlsx-E_-_PMP2_All_Data-Gene_Symbol_Isoform; mmc5.xlsx-G_-_PMP2_Stats-Gene_Symbol_Isoform
Caption: 2B; Table S5. Data from all proteomic experiments in this study are shown in **Table S6**  Table S6. Interactive spreadsheet of all proteomic and transcriptomic data in the manuscript, related to Figures 2, 3, 4(A) Interactive searchable spreadsheet containing all data and statistics from WCL, PM and RNA-seq analyses. (B) Proteomic data from all WCL analyses. (C) Proteomic data from WCL analyses for proteins quantified across all three WCL experiments. (D) Results of statistical tests comparing relative abundance of each protein quantified in WCL analyses. (E) Proteomic data from second PM analysis. (F) Proteomic data from all PM analyses. (G) Results of statistical tests comparing relative abundance of each protein quantified in second PM analysis. (H) Transcriptomic data from all donors generated in Bergamaschi et al.5 at day 0 time point. Data expressed as log2(RPKM). (I) Transcriptomic data from donors also analyzed in proteomic analyses, generated in Bergamaschi et al.5 at day 0 time point. Data expressed as log2(RPKM)

Genes (579): A2M ABCB1 ABCC1 ACTB ACTC1 ACTN1 ACTN3 ADAM10 ADAM17 ADGRE5 ADGRG1 AFM AFP AHNAK AK2 ALCAM ALDOA ALOX5 ANO6 ANPEP ANTXR2 ANXA1 ANXA11 ANXA2 ANXA5 ANXA6 AOC3 APMAP APOA1 APOB APOC3 APOD APOE APOH APP ARF3 ARHGAP35 ARL6IP4 ARPC1B ATP1A1 ATP1B1 ATP1B3 ATP2B4 ATP5F1A ATP5F1B AZGP1 AZU1 B4GALT1 BLMH BPI BPTF BRD9 BSG BST1 BST2 BTN3A1 BTN3A3 C16orf54 C1orf162 C2orf76 C3 C4A C4B C4BPA C5AR1 CACNA2D2 CALM2 CALR CAMP CANX CAP1 CAPN1 CAPZB CAT CAVIN2 CD101 CD14 CD151 CD177 CD180 CD19 CD2 CD200R1 CD22 CD226 CD244 CD247 CD27 CD28 CD300A CD33 CD36 CD37 CD38 CD3D CD3G CD4 CD40 CD44 CD46 CD47 CD48 CD5 CD53 CD55 CD58 CD59 CD6 CD63 CD7 CD74 CD79A CD79B CD82 CD84 CD86 CD8A CD8B2 CD9 CD93 CDC42 CDC50A CDK13 CDSN CEACAM1 CEACAM6 CEACAM8 CEMIP2 CES1 CFL1 CFP CLEC12A CLEC1B CLEC5A CLIC1 CLU CNPY3 COL6A1 CORO1A COX5A CR1 CR2 CSF2RA CTBP2 CTSG CXCR2 CXCR4 CYBB DDOST DES DNASE1L1 DNM2 DPP4 ECE1 ECH1 EEF1A2 EEF1G EEF2 EIF6 ELANE EMB EMILIN1 EMP3 ENG ENO1 ENO3 ENPP4 ENTPD1 EPB41 EPPK1 ERAP1 ERAP2 ERO1A ERP44 ESAM EVI2A EVI2B F10 F11R F2 F5 FABP5 FAS FCAR FCER1A FCER1G FCGR1A FCGR2A FCGR2B FCGR3A FCGR3B FCGRT FCN1 FEN1 FERMT3 FGA FGB FGG FLNA FLNC FN1 FPR1 FPR2 GANAB GAPDH GAPDHS GC GGT1 GLG1 GLIPR2 GLUD1 GMFG GNA13 GNAI2 GOT2 GP1BA GP1BB GP5 GP6 GP9 GPR183 GSN GSTP1 H1-0 H1-2 H1-3 H1-5 H2AX H2BC15 H3-3B H3C15 H4C1 HADHA HM13 HMGN1 HMGN2 HNRNPA2B1 HNRNPAB HNRNPC HNRNPD HNRNPDL HNRNPK HNRNPL HNRNPU HP HPSE HSP90AA1 HSP90AB1 HSP90B1 HSPA1B HSPA4 HSPA5 HSPA8 HSPA9 HSPB1 HYOU1 ICAM1 ICAM2 ICAM3 IDE IGF2R IGSF8 IL1RAP ILK INTS4 IQGAP1 ITGA2 ITGA2B ITGA4 ITGA5 ITGA6 ITGAL ITGAM ITGAV ITGAX ITGB1 ITGB2 ITGB3 ITGB5 ITGB7 ITIH1 ITIH2 ITIH3 ITIH4 JAM3 KIF4A KLRG1 KNG1 KPLCE KRT10 LAIR1 LAMP1 LAMP2 LASP1 LBP LBR LCK LCN2 LCP1 LDHA LGALS1 LILRA5 LILRB1 LILRB2 LILRB3 LMAN2 LMNA LMNB1 LNPEP LRP1 LRRC25 LRRC45 LRTM3 LSP1 LTB4R LTBP1 LTF LUC7L2 LY75 LY9 LYN LYZ M6PR MAN2A2 MATR3 MCCC1 MCEMP1 MEGF9 MGAM MGAT1 MIPEP MMP9 MMRN1 MNDA MOGS MPIG6B MPO MRE11 MS4A1 MSN MTPN MYH11 MYH14 MYH9 MYL12A MYL6 MYO1G NCAM1 NCSTN NDUFA9 NEFM NHERF1 NID1 NLRC5 NOMO1 NOP56 NPC1 NPTN NT5E NUCB1 NUCB2 NUCLEOLIN NUP210 OLFM4 ORAI1 ORM1 P2RX1 P4HB PARVB PC PCBP1 PCCA PCCB PCYOX1 PDIA3 PDIA4 PEAR1 PECAM1 PFN1 PGK1 PGLYRP2 PI16 PILRA PKHD1L1 PKM PLAUR PLEC PLEK PLP2 PLS3 PLXNB2 PLXNC1 PON1 POTEE PPBP PPFIA2 PPIA PPIB PRDX1 PRDX2 PRDX3 PRF1 PRG4 PRKCSH PRNP PRPF40A PRTN3 PSME1 PTGS1 PTPN6 PTPRA PTPRC PTPRCAP PTPRJ PTTG1IP PZP RAB12 RAB1A RAB35 RAB8B RAC1 RAC2 RAN RAP1A RAP1B RBM39 RDX RFX5 RGS19 RHOG RICTOR RIPOR2 RNASE2 RNF149 RPL11 RPL13 RPLP2 RPN1 RPS12 RPS18 RPS25 RPS27A RPS3 RPS4X RRBP1 S100A10 S100A11 S100A4 SAP18 SAR1A SBSN SCP2 SCYL1 SDHA SELL SELP SELPLG SEMA4D SEPTIN8 SERINC3 SERPINA1 SERPINA2 SERPINA7 SERPINC1 SERPIND1 SERPINF1 SFN SH3KBP1 SIGIRR SIGLEC14 SIGLEC5 SIGLEC7 SIGLEC9 SIRPA SIRPB1 SIRPG SIT1 SLAMF1 SLAMF6 SLC12A6 SLC17A5 SLC1A4 SLC1A5 SLC25A3 SLC2A3 SLC30A1 SLC3A2 SLC44A1 SLC44A2 SLC4A2 SORL1 SORT1 SPARC SPCS3 SPN SPPL2A SRRM1 SRSF11 SRSF3 SRSF8 SSR1 STIM1 STK10 STOM STT3A STT3B SUB1 SUMO3 SUN2 SUSD1 SYPL1 TAGLN2 TALDO1 TAP1 TAPBP TBXAS1 TCOF1 TEX15 TF TFRC TGFB1 TGOLN2 THBS1 TIMP1 TKT TLN1 TLN2 TLR2 TM9SF3 TMED7 TMED9 TMEM106B TMEM109 TMEM154 TMEM63A TMOD2 TMX1 TMX4 TNFRSF10C TNFRSF13C TNFRSF14 TOR1AIP1 TPI1 TPM1 TPM3 TPM4 TPP1 TPST2 TRA TRA2B TRB TREML1 TREML2 TRPV2 TSPAN14 TSPAN9 TUBA1C TUBB TUBB1 TUBB4B TUBB6 TXN TXNDC5 UBA1 UGGT1 VCL VDAC2 VDAC3 VIM VNN1 VNN2 VSIR VTN VWF XRCC6 YES1 YWHAB YWHAE YWHAZ
Column: mmc5.xlsx-F_-_PMP_All_Data-Gene_Symbol; mmc5.xlsx-F_-_PMP_All_Data-Gene_Symbol_Isoform

Paper: PMC10243220
